Paper: PMC11535378
Gene lists read by software from the paper's tables and supplementary files (Rummagene). Names were converted to human gene symbols, whatever the organism studied; row order is not kept.

Column: 41598_2024_75627_MOESM2_ESM.pdf-14-Gene
Genes (28): PGLYRP2, C8G, KNG1, CPN2, APOA1, TTR, C5, SERPING1, C3, AZGP1, ITIH2, ALB, APOE, SERPINA3, APOM, FGG, A2M, GSN, CP, AFM, AMBP, ITIH1, HRG, SERPINC1, TF, ITIH4, C9, FGB

Column: 41598_2024_75627_MOESM2_ESM.pdf-15-IGHG4
Genes (28): SERPINF1, IGFALS, C6, C8A, SERPINA1, FGA, AGT, CFD, C2, SERPINA5, CLU, PLG, LRG1, FN1, CD14, APOH, HP, F13A1, C4BPB, APOA4, IGLL1, VTN, APOL1, AHSG, A1BG, APOB, SERPINA7, CFB

Column: 41598_2024_75627_MOESM2_ESM.pdf-16-IGHG2
Genes (23): C1QB, C4BPA, C8B, F2, C1QC, F12, FBLN1, C4A, ECM1, GPLD1, LUM, SERPINF2, HPX, HBB, CELSR2, CFH, PON1, JCHAIN, APOA2, APOC1, RBP4, GC, KLKB1

Column: 41598_2024_75627_MOESM2_ESM.pdf-17-IGLV8-61
Genes (23): LBP, CPN1, ORM1, SHBG, SERPINA6, GPX3, SERPIND1, C1R, CFI, FCN3, PROS1, C7, GSN, APOD, ITIH3, ITIH4, C1QA, CD5L, LPA, A1BG, C1S, SERPINA4, PZP

Column: 41598_2024_75627_MOESM2_ESM.pdf-18-IGLV2-23
Genes (13): FBLN1, F9, F10, ORM2, BCHE, IGLL5, SELENOP, ATRN, HBA1, F13B, CLEC3B, FETUB, HPR
